Paper: PMC4924995
Source: Rummagene, which extracts columns of genes from supplementary tables. Genes are given as human symbols even where the study used another organism, and not in the table's order.

Column: elife-17290-fig2-data2.xlsx-high_versus_low-Gene_symbol
Caption: based on log2 FC in the genome-wide screen. Entire mini-pool data is reported in **Figure 2—source data 2**  Mini-pool sgRNA sequences and corresponding log2 fold changes in genome-wide GFP-SQSTM1, mini-pool GFP-SQSTM1 and mini-pool endogenous SQSTM1 screens.DOI: http://dx.doi.org/10.7554/eLife.17290.006
Genes (590): XRN1 TGFBR2 DNTTIP2 PRKRIP1 ZBTB7A MPV17L2 SMG6 SYVN1 DEPDC5 CNBP GABARAPL2 TMEM219 AMY1C PAPSS1 U2AF2 SMARCB1 SNRNP70 FBP1 CDYL EPG5 GABRR2 DNAJA3 URM1 RICTOR TNRC6A KEAP1 TRIAP1 DR1 PSMA3 CNOT7 PPP2R3C AMY1A ARPC4 MED19 INIP HSPA1B MTMR9 SLC33A1 CRCP PRKG1 PRELID1 TADA3 ROCK2 CREBBP GIGYF2 ASH2L RAC1 TPI1 ACTA1 ACTR3 TAF3 GABPB1 CCDC9 SMARCE1 TXNRD3 ACTR2 XPO5 PI4KA TFRC RWDD2B TLCD3B POLR3C YARS1 LPCAT3 MCTP1 HDLBP SRSF10 ACTB INTS12 AP4B1 ABCF1 CIAO1 PA2G4 DENR PGK1 TOX4 NOSIP AP2S1 STT3A RPIA RAB7A POLR3F TELO2 VMP1 CCNT1 PIK3C3 EMC6 AMBRA1 ALG1 RBSN ARF1 AVPI1 HEMK2 INO80E ZBTB35 RAB5C SOX12 LTO1 HNRNPM CPSF4 H4C9 RHEB CSNK2A1 CPD CSNK2B EIF3I ERCC2 PCIF1 WDR24 SZRD1 MYH9 MED6 DDX6 MOCS3 PKM NISCH GNAS RCOR1 WDR82 UXT HNRNPF HSPD1 ILK AGO2 SRRD GSS SOX4 HSPA14 TGFBR1 MED1 SPTY2D1 WDR7 HGS METTL3 BCAS3 SMAD4 MIMS1 UFL1 TMEM41B PTMA TFAP4 RPTOR MED15 RBM7 XPOT FUS MCTS1 FCHO2 SP2 SRA1 EMC3 AP4S1 NELFA ACVR1B ALG2 MNAT1 H2BC13 ZPR1 GNB1L CSNK2A3 KTI12 RBBP5 ENO1 SIAH1 LSM1 RAB1A CTU1 OTUD5 ACTR5 PPRC1 DDX42 PTBP1 R3HCC1L TRIM28 TBK1 ZNRF3 CCNL2 DYRK1A MED18 PPIL2 COPS2 MED28 THAP12 RING1 CLN3 DPAGT1 PHF23 CSTF1 UBR4 BBX RYBP RRAGA ELP2 WIPI2 USP34 FOSL1 IPO11 DPH5 TAF5 ATG16L1 POLE3 THOC1 DPH2 CREB5 INO80C CSNK1A1 IL17REL MED16 INPPL1 RRAD EIF1AX ATXN10 GPI THRAP3 GRPEL1 DDX19A PPP4R1 BRD7 CBLN2 TMED10 YY1 ALDOA TPRKB ULK1 TAF4 ALG13 GTF2H5 SMARCA4 GRB2 ATG2A RNMT IPO13 SMG5 GTF2H4 GTF2H1 SURF2 RRM2 RPP21 ATG4B EIF3H METTL1 UCHL5 CCNK LCE2A UFC1 RPLP1 FERMT2 DYNLL1 ATG9A OSGEP GSPT1 BRD4 CARM1 DGCR8 MED30 ARID1A SEC62 NOLC1 DHX36 CREB1 THOC2 TEX10 CRLS1 GTF2H2C ACTR3B VPS41 SPEN LARP1 ABCE1 SRSF6 EP300 UVRAG MAPKAP1 MED7 DDRGK1 SBDS WDR11 CDK10 ATG10 PCGF1 BRD2 FXN PPP1R2 GID8 CDC73 ZC3H7A SOX11 WDR5 TCN2 CTDSPL2 DNAJC3 ZNF217 ITGAV RACK1 MBNL1 WNK1 PRRC2C NCOA4 EDF1 PCF11 ODR4 RAPGEF3 HNRNPH1 IPO9 MED10 GLRX3 DNAJC2 PAM16 LYN RBBP6 RPAP1 ZEB2 H3C2 SLTM PPP1R11 CDC42 ALKBH8 ATG13 DDX1 MAEA TRAPPC1 ACTL6B CCDC3 PRRC2A PGP EMC7 PGGT1B RBM15 WDR83 PDCL VPS33A PRRC2B HSD17B12 UFSP2 GTF3C2 EEF1G COPS4 THG1L KHSRP PSMC1 TFPT HRH3 SMG1 ASF1A TADA2B EXOC1 DHX35 EFCAB12 EIF4A1 GTF2H3 CASC3 TOMM40 DHX16 UBR5 TIMM13 DNAAF10 HSPA8 BICRA PGAM1 MAP1LC3B PRPF8 RBM10 TOR2A CCNC GOLT1B ZNF800 FOXK1 AP4E1 CDIPT CINP MTOR VPS16 MTMR14 SRF MAST2 IMPDH2 PMPCA AFG3L2 RPRD1B CCDC174 PTPA PTPMT1 LEO1 RAB43 SLC12A9 PCBP2 XPO7 TRAF3 ALG14 RREB1 PIK3R4 MAP1LC3B2 STK11 ZC3H15 MTRR CARS1 CDK2 NUDC ELOA CLASRP PTK2 NBAS ATG3 ZNF598 AIFM1 TSR2 SMG7 PQBP1 PRMT7 RAMAC CPEB4 RSBN1 EEF2 DICER1 GPR61 GDI2 NSD3 DCAF7 HSPA1A AP4M1 INTS6 TNS3 TBC1D7 H2BC11 CHTOP WDR45 MED24 TOMM20 VPS11 GTF2H2 ELF2 YJU2B DHX30 TSC22D2 USP8 SLC39A1 ELOB FAM53C ELP3 VPS8 USP10 TSC2 LAMTOR3 ELAC2 MED20 NAA30 RBM39 IREB2 PSMC2 TIMM17A DNTTIP1 CIT NR2C2AP NRBP1 BPTF TRMT5 UFM1 GTF2E2 THOC5 BCOR KMT2A MAP4K4 GFER KDM8 PAF1 RNF214 SSB PHF12 GTF3C4 DBP ELP1 MMS19 EIF4E2 CTU2 MED23 ANKRD11 KDM1A UBA5 YEATS2 LRRC14B VPS37A PPP1CA TSC1 EMC2 NDOR1 MIDEAS TRNT1 STEEP1 TRA2B UPF2 HEATR3 MED8 POLDIP3 ATG12 SERGEF WDR48 PLK1 ATMIN KCMF1 LMBRD1 CDK5RAP3 GTF2E1 HYPK SAMM50 POLR3H PDPK1 GMPPB NUBP1 AGPS EIF2S2 DNM2 NAA15 CNOT1 MED12 AMY1B KLHDC7A MLST8 EIF1 G3BP2 RB1CC1 PIK3R1 CMIP ING1 CNOT4 ZZZ3 ELP5 TLN1 ATG7 NAA10 CIAPIN1 PKNOX1 GPN3 ITGB5 GABARAP METTL14 PBRM1 SREBF1 ZMYND8 ATG14 AP2M1 UBE2H TADA2A AFF4 YAE1 NONO TP53RK TIAL1 ARPC3 NUBP2 ROMO1 FUBP1 GAPDH WARS1 AHCY TPT1 RPAP3 SLC39A14 ZNF148 NRBF2 METAP1 NFE2L2 PDAP1 DRG1 PCYT1A TRAPPC2L CTR9 UPF1 KDM3B ATG5 ZNF133 FBXW7 LAMTOR1 MET LAMTOR2 DPH1 HNRNPH3 FBXO11 STAU1 SF3B6 EIF3M GTF3A RUVBL1 UPF3B GPATCH1 B3GALT4 NFRKB FFAR4 BECN1 CDC123 DNAJC24
